Paper: PMC9380317
Gene lists read by software from the paper's tables and supplementary files (Rummagene). Names were converted to human gene symbols, whatever the organism studied; row order is not kept.

Column: 13045_2022_1327_MOESM3_ESM.xlsx-Table_S2-Table_S2_Top_500_differentially_modified_gene_bodies_between_MM_and_its_precursors_in_the_combined_samples
Caption: Comparing MM and its precursors (MGUS + SMM), we identified 6**3**  Additional file 3:. Table S2. Top 500 differentially modified gene bodies between MM and its precursors in the combined samples. Table S3. Enriched KEGG pathways among differentially modified genes between MM and its precursors in the combined samples. Table S4. Top 500 differentially modified gene bodies between AA and EA patients with MM. Table S5. Enriched KEGG pathways among differentially modified genes between EAs and AAs with MM. Table S6. Top 500 differentially modified gene bodies between MM and its precursors in EA patients. Table S7. Top 500 differentially modified gene bodies between MM and its precursors in AA patients. Table S8. Enriched KEGG pathways among differentially modified genes between MM and its precursors in different populations
Genes (489): SLC17A8 BIRC6 MCU BAG3 HIGD1B CSRNP2 MAGI1 SIGLEC8 TTC8 CLINT1 ATXN7L2 GIMAP5 DARS1 SZT2 PHF21A SRPK2 RFX3 OTUD7B MTERF1 NOL9 KPNA1 FMO2 ZDHHC2 DOCK9 MAN2C1 ARHGAP15 PEX7 CDH4 PTH2R MBTD1 EBI3 SLC25A12 PUF60 ABI1 KMT2C PSMD3 HTATIP2 IL26 TET2 TRIM9 CYP26C1 MCTP2 ENTHD1 HUS1 PCDH1 IGFBP2 RIPK2 DENND2B FAM13B COL24A1 OGDHL MANEAL GALNT7 TEKT5 NPHS1 TAFA2 MED1 TOP3B GRIP1 ABCA4 VCL RDH16 BCL2L11 ATP6V0A2 NNMT GNPTG PTPN14 MAP3K5 AMD1 AHCTF1 MACC1 PLEKHG1 PBX3 DELE1 GPD2 XYLT1 AARS1 MKX C1orf54 NCAPH2 DENND1B METTL25 AVIL ZMIZ2 CCNH LARP4 SUCLG2 PUS1 HECW1 STX4 ADAMTS14 RGS21 OLFM3 ZNF264 ZBED5 ANKRD12 ITGA7 PLAG1 PROM1 ZFYVE9 MYCBP2 TMUB2 ITGA4 ITGB3BP ATP13A4 GHRHR CEACAM19 DNAJA3 QTMAN SESTD1 USP1 PTBP2 TTC9 ARK2C PIK3C3 CENPU SLC12A9 STXBP5 HDAC1 PRKG2 NDUFAB1 RANBP17 CDH9 RNF17 UTP4 RBM11 MOB3B RASA1 SS18L1 ANLN UBXN10 SEMA3C SLMAP LRRFIP2 HNRNPF SESN1 HACD4 MGAT4D ST8SIA4 CFAP61 DEPDC1 DCAF5 SRRM4 MAP9 FAM171A1 TPST1 TBC1D5 POLDIP2 PRKCE APPL1 XPC CKAP2L C8orf88 SLC43A3 GMNN ARNT2 NQO1 BMPR1B FRMD4A GAPT PIK3CG IQUB PPP1R12A ZNF565 LHX2 INTS9 CNTNAP2 SLAIN1 MDH2 VAMP3 APOBEC1 EPB41L4B ZDHHC5 TFF3 RPS5 DIXDC1 CETN3 PYGL HSPB8 ACO2 COPS9 STARD13 NDRG4 DPP3 EDC4 SPPL3 TRPC1 ZDHHC12 SLC6A2 ETNK1 DGKI DTYMK RYBP ADAM10 ADAMTS17 EMP2 PLAAT3 NF2 LMLN GPC5 RNF130 WASHC4 CDK19 ADAM7 ERCC3 RAI14 MAP4K5 MCC SYCP2 CYB5R4 MTMR14 SMLR1 SESN3 EXT1 MRPL15 TRIM66 FOLR1 PSKH1 HERPUD2 H2BC18 MMP15 ACAT2 CNTRL PGM2L1 TUBG2 CERS6 XYLB PHAX STAM2 NAALADL2 WDR59 NAA11 ADD3 CAPN8 RPS6KA2 MRPL4 TAB2 MVB12A CDK14 CR1 NXN ATP8B1 MMP26 CAPN2 SOX13 KHDRBS2 PKP2 SLC12A4 ZNF385D C1RL CENATAC PLAAT1 YJU2B IFI27 EEIG2 CRISPLD1 KLHL1 KXD1 TMED3 BICRA RAB10 PAK6 AMPD1 UBE2Q1 AHI1 PLA2G3 TACC2 RBM46 DACH1 SLC25A23 CRISP3 KIAA0232 LAD1 KIF25 TRHDE UBE2L6 CBLN2 MYO1E SSBP2 RTKN2 TGFBRAP1 PDCD4 SCRN1 CDAN1 EXOSC7 LCOR NIPBL ZNF619 TEX2 KHDC4 TKFC RGS18 COG1 KLK15 RANBP9 PPM1G MYO1B CTDSPL JARID2 ZNRF2 SF3B3 ECSIT WNT9B PLCL1 TMEM161A SEC11C AAMDC OR7A5 SLC2A9 DSC2 VPS35L SAMD4B NLGN1 ITPRIPL1 TMPRSS15 LONP1 TIAM1 HMGA2 CTNND1 HNRNPLL SBSPON MTPN TLR5 RANBP3 SCGB2B2 THAP8 LRFN3 IQCK STIM1 GPN1 PLLP KCNA2 PTCHD3 TIMM44 APBB2 INCENP KRTAP9-9 ATOH8 PMPCA PAN3 CYP2A13 ADAMTSL1 GCN1 KIF23 FCER1A TMEM37 ACAD10 TMEM65 MAPRE3 ARHGAP24 NT5C3A TBX2 NBEA SUCNR1 PRKACB TTC16 RTN4 ZDHHC16 UBE2U SUGP1 MYH14 AFTPH ABLIM2 AKT3 SAXO6 DCDC2 RSBN1 HIF3A CFAP299 IPPK LMCD1 GRWD1 PTGDR PIP4K2A RAB21 MPP7 TUBB6 EIF4G3 TAOK2 PC NOL3 MARCHF8 DENND2C KLF15 ZBTB7C SCNN1B RBM4 INTS8 PTPRM PLCL2 DCT RFC5 TBC1D23 MYG1 INSIG2 PLD2 SMPD4 STRN ZNF34 CSF1 RASGRP1 HYDIN MGMT RNF40 CLPTM1 HS3ST5 FBXL20 GTPBP4 TMEM196 ARMC8 ZNF623 DDB2 TCN2 LRRC55 RNF212B ZNF454 SNX9 DAPP1 DTNA GINM1 AOAH EIF3I STAT2 NOVA2 PPM1A ZNF346 LRAT PALB2 RNF6 ARFGEF1 PSMC3 ELAC2 GTF2B IFT56 CRY2 SLC44A4 COX5A AGAP1 KPTN PIGT ZNF804A LAP3 ACTR5 PCGF2 CCDC62 EVL PCNX4 TLCD2 TRRAP EIF3K PRDM10 ARHGAP32 FRMD1 CYB5A CEP41 IL5RA ACTMAP WDR27 STAM B4GALT6 NEIL3 MYO5A TMC7 METTL2B SESN2 LRRC8D FGF5 TSGA10 TEX15 ANKRD10 ATF7IP IRS2 AKR1A1 ERG LHX3 PARP11 PELI2 PLEKHF2 PTGFRN PKN2 NOB1 MMP19 TCOF1 COPG1 TNS4 CYP46A1 ATP2C1 FAM219A SDCCAG8

Column: 13045_2022_1327_MOESM3_ESM.xlsx-Table_S4-Table_S4_Top_500_differentially_modified_gene_bodies_between_AA_and_EA_patients_with_MM
Genes (491): CRACR2A SNX31 CFAP61 CD1D RANBP10 CCS FBXO32 ACTMAP EZH1 SLC19A3 GLI3 COPA METTL13 SCAP PLG NBEA DLGAP1 SNX6 GTF2IRD2B TAFA2 LIN28A DTX4 KIF26B CMTM4 GPN3 NMNAT3 TICAM1 TBC1D3C NCAM2 IMPA2 TNFRSF19 XBP1 KRT2 ADORA2B SDHA CDH10 CHRNA7 PDCD6 C3orf52 EPB42 ERICH6B SORBS3 ZNF804A BCO1 EPAS1 SBSPON FAM131B AKT3 PIP5K1B ATP8A1 SPMAP2L FAM184B SLC66A2 METAP1D NINL SUMO1 TAF4B BSPH1 OXR1 SH3D19 C6orf136 FZD3 KIAA1217 FAP RYR3 CCNG2 ZNF672 TNRC6C PPP1R9A DNAJB13 GSTM2 LIPI SLIT1 RNF6 FBXW8 PDE6A CHRM3 ZNF488 FRMPD2 CDKN3 NXN CHEK1 ANKFN1 SIAH3 FAM13C PLEC PRR16 TMEM74 SAMD3 B4GALT6 SCN11A CENPF NUP160 BAIAP2L1 SLC4A8 ADRM1 ADD2 CPLX4 HS3ST3A1 STYK1 CATSPERB LAMP1 ACSM5 FHDC1 TNFRSF10B ST6GALNAC3 DUSP22 CBX1 KIZ SHC4 NAV3 ESCO2 IFT56 MYO1B SLC23A2 CBLN2 PMFBP1 GAD1 CRYZ SP2 DSC2 VPS16 ANKRD36B CASTOR2 GYPA CCNYL1 OR5H15 XKR6 CPEB1 LACTBL1 INTS9 TBC1D3 FHOD3 ARL17B SLC14A2 PLAAT1 LAMC3 PID1 C9orf43 CDH13 CNGB3 KANSL1 NXPH2 FAT2 DEPDC1 ACACB MAP9 RNF17 IL1A SEMA4F SLC26A5 EIF4E3 SCOC TMEM178A AGR2 AFDN CEP41 CLIP4 FANK1 ESYT2 GALNT9 CEP128 PLA2G4C FASLG NBPF1 TBC1D5 DZANK1 EIF2S3B LY9 ABLIM1 PHACTR1 MROH8 ESM1 ZNF3 SOSTDC1 ESR1 SUN3 CPAP GYPE PPARGC1A TRAF5 MAGI1 NAGLU PHACTR4 SMIM14 BTBD16 NUDT2 MZT2A DIO1 SLC39A14 PLAGL1 NLRP11 TAF1B WSB2 DNTT MCTP2 TOR3A VGLL4 RNF157 TSFM CALN1 DACT1 PPP2R1A PI15 RERG KLRC4-KLRK1 COQ5 SYT13 TTC9C HPSE2 NOMO3 RNF41 DCDC2 CEACAM19 PRDM5 GFPT2 CABP5 REEP1 INSR SHTN1 PDIA4 SULF1 RAI14 CSRP3 GLIS1 KLRD1 ATOH8 KCNIP4 SLIT3 VRTN GLRB VWA3A WIF1 CPA5 SLC7A13 COQ8A ST8SIA5 HECTD2 SEZ6L PPFIBP2 GARIN1B CNGA3 DYNC1I1 DAP3 RSPO2 PRPF3 UGDH DRD4 FARS2 AMPH RPH3AL PTPRM SIDT1 CHCHD6 COL28A1 PEX7 CCDC170 PTCH1 UMODL1 POM121L2 TTLL9 RPS6KA2 RHCE CFAP77 IL26 SCAMP5 FBXO28 LDLRAD3 OCSTAMP PKNOX2 LRRC37A3 EPN2 NRBP2 C20orf96 LGR6 METTL21C UPP2 MYPOP CKAP2 BTF3L4 ZNF586 PLA2G2C ST8SIA1 MLIP PLEKHM2 THSD4 SDK2 RUNX1 GMDS CHODL LMNTD1 PPEF2 EIF4EBP1 BMPR1B BCAS1 TMEM176B MPND PLCL1 NUTF2 SBK1 BEST3 ZNF814 SS18L1 MYO3B PCYOX1L CDYL2 GRIP1 SCN10A SEC23A TLL2 AMPD1 KCNA2 NLRP9 NUCB1 POU2F3 EXOC2 QRICH1 WIPF2 ENOX1 NNMT IL20RA PTGDR BEND4 TMPRSS15 FUT8 CACNB4 SLC22A1 AKAIN1 DTNA CCDC83 SULF2 SNRPA ASB6 ARHGEF33 CPA2 EDDM3A PRUNE2 RIMBP2 PPP2R5D CPA4 NYAP2 CADM1 KCNS3 MCEE DDR1 ZNF518A DRG1 SRGAP1 E2F7 FHL2 MRGPRX4 BMAL2 LRP2 COX5A TNNT1 DRC8 GALK2 SGCG CCDC81 ZNF680 RAB3B TG KIF27 RSRP1 SEMA5B PROX1 FRMD5 STAP1 COL14A1 COL24A1 ISM1 SLC27A5 DDX4 VPS11 IGFBP2 WDR88 DDX51 EZH2 GUSB SNX24 SMUG1 WDR93 ADA2 YEATS2 FNDC1 EFNA5 CLNK SMIM21 WDR89 LRRC38 NXNL2 ADGRD1 SULT1A1 HECW1 CYP2C9 TC2N SCGB2B2 CTNND2 WFDC1 EYA2 CHP1 SERPINE2 DOCK10 SERGEF PRIMA1 CLPTM1 CES1 DNAI3 ELSPBP1 RASA4B AOC1 SCIN MYDGF KCNMB2 CLIC6 CCDC7 GEMIN2 RBM20 FBXO48 SLITRK5 ARPC1A DHRS4 PVR EGFLAM NHSL1 C3orf70 HSD17B3 TOX CRB1 ZNF704 TRAPPC2L XIRP2 NMD3 SGIP1 BSPRY HKDC1 IP6K1 ZNF311 PROM1 PCNX4 HBG2 ADAM23 PRSS3 MSH6 PIGR CCDC171 TANGO6 SIM1 GSTM5 ZMAT3 TEX15 GTF2IRD2 CNTNAP2 KCTD21 PLAAT3 CHST10 PRB2 NBPF3 ADAM12 RSU1 KRT79 LEF1 MATCAP2 CACNG4 TRMT9B PSKH1 SERPINB12 TACC2 FGF23 CSTPP1 RNF182 GNPTG PTPN9 FBLN5 GALM DHCR7 PTGER3 METTL8 GPA33 LIG3 GALNTL5 NDUFAB1 MOBP CHST6 PKP2 FRAS1 DIO2 MELK CFAP251 FER1L6 SLC1A6

Column: 13045_2022_1327_MOESM3_ESM.xlsx-Table_S6-Table_S6_Top_500_differentially_modified_gene_bodies_between_MM_and_its_precursors_in_EA_patients
Genes (492): EDC4 HIRIP3 VAMP3 TAFA2 DNAJC1 CRISP3 CAPS2 EEIG2 SMC1B STK4 KIF5C PLCL2 KIF23 DHRS12 CCDC62 ATOSB MRPL37 NPEPL1 NSD3 IVNS1ABP CBLN2 NDUFAB1 DTNA HSPB8 HERPUD2 CNNM2 ZHX2 SCAF8 PAXBP1 MCRS1 VPS35 CDK19 ITGB3BP BPTF TCN2 FHOD1 PYGL ABLIM2 ROM1 IRS2 RNLS TRIM33 LAP3 PGM1 GCN1 SUMF1 CLCN6 HNRNPLL CDK2AP1 AMPD1 RYBP SPPL3 MINAR1 POLDIP2 CFAP299 FOLR1 MYO1E MRPL15 FAM89A PLAGL1 TRAM2 CCDC85C LEMD3 TRPC1 PCIF1 GAPT EPS15 TPH1 PSMC3 KANSL1L MMRN2 SRSF5 GALNTL6 ASNS PCDH1 E2F4 CETN3 TBL1XR1 IL15RA PLAAT3 ASGR1 SULT1A2 PTPN14 PPP1R12A OAS3 SP3 ANKFN1 TMEM196 PPM1B OLFM3 DNAJC3 WDR41 TBC1D5 DENND2B SAMD8 EXOC3L1 AKT3 SIPA1L1 C8orf88 BRAF SYNPO GRIN2C CLINT1 SDHAF4 IPO8 INSIG2 ZNF804A AGT NR1H3 RECQL4 EIF4G3 AGO3 PKP2 GHRHR BBS9 RSBN1 LVRN TBC1D15 KLF15 HMGA2 CNTN1 SDC3 MTMR3 ENPP5 PBX3 PUF60 STXBP5 BRIP1 HTATIP2 MAN2C1 FDPS ZNF800 SLC12A4 SESN3 LONP1 HELLS RERE MMP26 SRPK2 ATXN7L2 METTL25B RBM4 CNTRL ZNF346 LMCD1 CD276 FBXL2 CTU1 KXD1 CCDC17 TGM2 KLK10 IL5RA NOL9 CENPE RAB21 IL18BP ERG PAN3 PHF21A TMT1B STAMBPL1 TGFBRAP1 NDRG4 XYLT1 AFTPH EPCIP LNPEP NCOR1 PREPL PPP3CA INCENP HLTF ZNFX1 SYCP2 KMT2B SLMAP COMMD5 EBI3 RPS5 STIM1 PRKAA2 TTC8 COL28A1 RANBP3 ARHGAP15 ADK DARS1 ANTXR2 SLC67A2 ENPP6 TLR5 EML5 FEM1C NRXN1 HECW1 UBXN2B CCNG2 SBSPON AMD1 LRRFIP2 TEX15 UBN2 MZT2B SLC48A1 SORBS3 DYRK1A CYP46A1 IGFBP4 SH2D2A ANKRD12 RETREG1 SYNM CFAP58 CGGBP1 CEP63 TNRC6B AAK1 MSRA PCGF2 GPC5 STARD13 TRIM9 CXXC5 KPNA1 PELI2 SEC63 ARFGEF1 LGALS3BP TMEM65 RHOH CX3CL1 TPRN FCHSD2 UMPS CERS6 TXN2 RHOBTB2 NECAB1 ESAM ACSM6 BLTP1 TESK2 MGA NNMT ZDHHC17 TRIM66 MADD DCHS1 ATP13A4 GNPTG TSGA10 MARCHF8 ANKAR SHC1 NT5DC2 GLCCI1 ARHGAP24 DENND1B TM9SF2 TMPRSS15 MATCAP2 MMP19 LACTB2 SOS2 SDCCAG8 TMEM260 NCOA1 BIRC6 PIK3CA NFATC2 NAALADL2 SLC35A5 UTP4 PTH2R HNRNPF TAOK2 BIN1 CDKN1A GAS2L1 TTC9 PTCHD3 DDB2 HS1BP3 EFCAB5 SMC3 ACTR1B EIF3I MKX SLC25A12 PRDM10 EPN1 OSBPL8 COX5A EFNA5 LDLRAP1 MED15 PIK3CG PKN2 YIF1A KRT7 SESN1 PPM1A NDOR1 UBQLN4 NEIL3 CYB5R4 LMNA FAM110B TMEM37 APH1B EML4 STRN WNT9B CCDC102A TMEM131 TPST1 AVIL DCDC2 ZNF292 NLGN1 TKFC CD83 ACTMAP CNOT6 ZDHHC2 CYP26C1 ZBED5 CAPN2 RANBP9 OXSR1 TAB2 RPS6KA2 ROCK1 AP2S1 CSF1 SLC44A4 TNPO3 RASGRP1 CACUL1 ZNRF2 CENATAC UBL3 ETNK1 NDUFB6 LCOR SPESP1 KAT6B IPPK MMP15 TRIM28 AGL TEX30 RBM46 KHDRBS2 DCT TMEM156 DZANK1 MPI CDAN1 LRRK2 LIPJ ZNF79 ANKMY2 PLEKHG7 SLAIN1 TFF3 PDZD8 PROM1 NEO1 IFT56 TM7SF3 HIGD1B RBM11 UHRF2 CEP85 HOMEZ PHAX PDCD4 MCU EIF3K RNF17 ZMIZ2 GTF2B NME5 STMND1 BAIAP2L2 TMEM150A LNPK NCOA2 PLCL1 SMARCD2 RGS21 ATF7IP GTF3C1 TDRD1 ASZ1 PCNX4 RNF130 SHISAL2B RFX3 SLK BAZ2B ATF1 STT3B SNTB1 MED13L DNAAF10 ABCF1 KRTAP9-9 IKZF2 AKR1A1 CREB1 IFT22 APOBEC1 TNKS2 VGLL3 CNTNAP2 AHI1 PALB2 HCN3 TERF1 INHBA FAS FIG4 KLHL8 TNS4 EFNA1 PCSK7 ESRP1 NF2 AP3S1 IZUMO1 NIPBL GPR176 IGFBP2 ZBTB7C TCOF1 KAT6A EED TSPYL5 PCNX1 BRWD1 KLHL1 NCAPH2 IQUB TMED3 COL14A1 NEB COLGALT2 BAG3 MTERF1 HS3ST5 B9D1 ZNF385D CYB561 GPD2 CDK14 DACH1 LHX3 UBE2Q1 SERTAD2 MEX3D PCOLCE2 STAB1 TRHDE NMI UBR2 PPP1R13B ZNF804B RSPO2 LRRC8A FBXL20 GGPS1 FBXL17 WASHC4 DTYMK MYRF TMEM86A NOL3 RPUSD1 RANBP17 CPTP ARMC8 SEMA3C CHEK1 SHOC2 CHD7 CCDC158 CERT1 PPM1G ASXL2

Column: 13045_2022_1327_MOESM3_ESM.xlsx-Table_S7-Table_S7_Top_500_differentially_modified_gene_bodies_between_MM_and_its_precursors_in_AA_patients
Genes (495): TPCN1 LIMD1 ERCC3 TET1 INO80 SF3B3 ZNF623 RAPGEF4 PACS1 SDHC SLC26A3 WASF3 DNAJA3 PLAAT1 PRKCE ZDHHC16 IL36R NUDT21 STARD13 THAP8 ABCA4 NHSL1 PDILT IL26 CEP95 SMCO4 ARMC8 TNFRSF10A GMNN ATP13A4 RHOF MAGOH ALG8 MLXIP SLC47A2 PRR5L PARP11 NRGN MAPKAPK5 ASIC4 ZNF683 CADPS2 NLGN1 ENTHD1 CFAP90 NWD2 SSBP1 EIF4E2 UAP1 ALG14 CEACAM19 DDX25 SELENON OLFM3 LAP3 DNAJC7 CA11 PCP4 PAK1IP1 MMRN1 TRIM67 QDPR TRRAP SERPINI1 ZNF248 GLRA1 KIF16B FAN1 LAT NQO1 TEFM AAMDC BPNT1 TRIM52 SNRNP200 PPHLN1 TAB1 SNX20 CLCNKB VPS25 PCYOX1 DUSP22 NDUFA12 DCAF1 LGMN ADRA2A PTPRM DCAF7 NAA11 ZNF445 VPS33B CNTNAP2 EFNA1 XXYLT1 TNNC2 MED29 KIF18A ZNF619 APBB2 SERPINA9 HUS1 HTATIP2 PRSS55 MTCH2 DSN1 GBF1 CRYBG3 GTPBP4 USP13 GCN1 BET1 PRKDC URB1 NNMT ITGA7 RNF185 ITPRIPL1 DCXR TRIM63 FBXO15 PCGF6 TIMM10B ADGRE1 SMLR1 RSPH14 LRRC8D PTCD3 VCL CYB561A3 GIMAP5 RDH16 ENY2 ATP2A3 SESN2 ACTR5 TBCE NCAPG2 DNASE2B CWC25 NFS1 ARHGAP44 ICAM5 CLEC1B ZFYVE9 TRIM9 ALDH7A1 NINL TOMM20L ZNF862 CYP3A4 RETREG3 SLC6A2 UBC LHX2 ZNF565 MEAK7 CHRNA9 ARFGEF2 NDUFV3 PSMG2 TSLIG3B RET MYOZ1 ADAMTS12 PLAG1 CDK1 CAPN14 CRIPTO THBS2 DOCK9 CRKL ZNF558 SZT2 C8orf44-SGK3 XPNPEP3 ACTN1 EXOSC10 POFUT3 POLR3A AOX1 ALDH1B1 LETMD1 ASCC1 ERBIN AHCTF1 C18orf21 ALDH3A2 BCL2L14 NEU3 CDCA5 RNF212B IQCK GLOD4 DBN1 ADAMTSL1 COL24A1 BBOF1 GINM1 MED24 ATL1 CDH4 LRRC3B UBA3 RWDD4 OTOP1 BTNL2 FBXL20 NOL9 TACC2 CDIP1 PDSS2 STAM FXYD7 DGKD C2orf42 CHCHD10 ZNF441 NPHS1 PIGR SUPV3L1 CFAP61 TLR10 ELAC2 UBA2 SNIP1 PIH1D2 CENPU EIF3K SH3RF2 NUP133 BRD8 POLR1C ADAMTS16 MC2R ZBTB7C PIP5K1A ONECUT2 OTUD7B DAPP1 DSC2 ING5 PITPNC1 MTOR ATP6V0A2 SYCP2 MCC SIGLEC8 SPTY2D1 CD84 CSF1R GRAP2 PRPF4 ABCC12 ITPKB TANGO6 ZNF19 GRIN2A FCF1 SUMF2 DAPL1 EAPP IPPK ATP13A5 POLN GSG1L2 CEP89 DTYMK NUP85 DNAJB8 RASA3 CIMAP2 OGG1 POLR1E ALDH2 EARS2 ACSM2B RAI14 METTL2B SCO1 TUBGCP5 ADAMTS17 PTPN9 DSG1 CREBL2 CD79B ZNF250 DIXDC1 LMLN OOEP STK35 MFSD1 EIF2D SCNN1B NCKAP5 HPSE ACAT2 CSRNP2 CYB5A MSMO1 TRIM66 KMT2C TAF1A ZNF142 RCAN3 DCT HIF3A RUFY4 CATSPER1 KSR2 PSKH1 WDR59 ARHGAP18 FRMD1 ABCF2 TGM6 UTP4 ELOVL7 SUCLG2 SNRPC STC2 NOP58 IRAG1 RNF122 TPM4 MROH2B HSD17B13 HTR2A DENND2B SEC31B FHL3 C1orf174 RHPN2 FRMD4B SIPA1L2 CDH9 CNDP1 PRPF3 LARP4 SQOR IPO5 HACL1 ABI1 SSC4D SESTD1 TMC7 SLC6A11 CAPN8 BMP2K CYP2A13 C9orf57 SNTN NEK8 PPCDC NAA25 CLHC1 COPS9 RPL26L1 SERPINB9 DACT2 SLC2A9 ARHGAP32 HEATR4 KHDC4 LRIT1 MTMR14 CCDC86 MTHFSD MLIP SLC22A3 PUS1 AARS1 BFAR FAM171A1 ZNF804A TYW1B ZDHHC5 CKAP2L KLHL6 TAOK1 ACAD10 IZUMO1 MGMT NDUFAB1 TTLL8 TEKT5 CATSPERB PLCXD3 MED1 MGLL ANGPTL6 LMTK3 XYLB FMO2 MYO1B HLCS GPN1 RFC5 CPEB3 ECE1 SLC17A8 PRKG2 TXNDC15 LPA CTTN POC1A DOCK4 PTPN21 DDX42 MYH8 ASTN1 ADARB1 IARS1 TMEM192 AMMECR1L SOBP EPB41L4B CCDC150 C1orf54 SERPINA12 PRKACB CYP4B1 WDR27 NT5C3A SRRM4 LRRC55 ZC3H14 SEC11C CASS4 STK24 MYO6 MANEAL SLC9A1 NOB1 RNF40 CADM1 CCRL2 INTS2 EMP2 SLC6A16 NOS1 WDR73 EVL HEXIM2 NR2C1 MDH2 IRS2 CS PSMD3 TPMT MTRES1 BCL2L11 SPRED3 PCDH1 MYH14 RPUSD4 GEMIN2 XPC DUOXA1 EXOSC7 SEMA4D SERPINE2 SUCNR1 SEC24A CMIP HROB MED12L UBFD1 MPP7 RAB6A RBP1 UTP6 KCNA2 YIPF1 SAXO1 HIRA ADIG PIGT C1RL MACC1 ZNF91 RIN3 TRIM15 UBIAD1 R3HCC1 TGDS MTPAP MYG1 BAIAP2L1 CALCOCO2 MREG RAD1 PSMA4 YAP1 GALNT6 ASRGL1
